Paper: PMC12041564
Gene lists read by software from the paper's tables and supplementary files (Rummagene). Names were converted to human gene symbols, whatever the organism studied; row order is not kept.

Column: 42003_2025_8083_MOESM1_ESM.pdf-2-Unnamed_0
Genes (18): CCDC80, EFEMP2, COL4A5, APOE, COL3A1, COL8A1, COL1A2, CTSB, APP, CTSL, CTSA, DAG1, FBLN1, EFEMP1, B2M, AEBP1, COL4A1, COL5A2

Column: 42003_2025_8083_MOESM1_ESM.pdf-2-Unnamed_1
Genes (20): LAMC1, LTBP4, MFGE8, IGFBP7, GRN, LOXL2, FSTL1, LGALS3BP, MFAP5, HSPG2, METRNL, FBLN5, LGMN, FRZB, LTBP3, IGF1, FBN2, MGP, MMP2, FBN1

Column: 42003_2025_8083_MOESM1_ESM.pdf-2-Unnamed_2
Genes (8): BMP1, PLOD1, TIMP3, FMOD, ACTG1, IGFBP2, SEMA7A, CRLF1

Column: 42003_2025_8083_MOESM1_ESM.pdf-3-Unnamed_0
Genes (42): APP, ANGPTL4, COL4A5, CCDC80, BMP1, ADAM12, COL5A2, ECM1, COL8A1, COL4A1, CTSL, ADAM15, COL1A1, COL4A2, ADAMTSL3, COL1A2, DAG1, ADM, ADAMTS2, CTSA, DNAJB11, CTSB, COL5A3, CLSTN1, B2M, COL16A1, CRLF1, CCN2, AEBP1, CPE, AXL, EFEMP1, CCL2, ASPN, COL12A1, COL6A1, ACTG1, COL6A3, CSF1, ADAMTS1, CST3, DPT
